Paper: PMC13766313
Gene lists read by software from the paper's tables and supplementary files (Rummagene). Names were converted to human gene symbols, whatever the organism studied; row order is not kept.

Column: j_med-2026-1465_suppl_005.xls-Supplementary_Table_S1-Supplementary_Table_S1_Univariate_regression_analysis_results_p_0_001
Genes (26): OR56A3, ECM2, CDC20, MAGEA6, ZNF695, CENPA, SOCS2, PAGE2, TRNP1, CCDC146, SGPP2, LCAT, GLDN, FAM171A1, EGLN3, EPO, EMCN, STMN1, GABRA3, CLEC2L, HAVCR1, RAMP3, FER1L5, PPFIA4, RNFT2, MYOCD

Column: j_med-2026-1465_suppl_005.xls-Supplementary_Table_S2-Supplementary_Table_S2_LASSO_glmnet_-selected_candidate_genes_for_prognostic_model_construction_optimal_λ_by_cross-validation
Genes (16): OR56A3, TRNP1, EPO, LCAT, SGPP2, EGLN3, GLDN, MYOCD, CCDC146, FAM171A1, ZNF695, PPFIA4, RNFT2, PAGE2, MAGEA6, FER1L5

Column: j_med-2026-1465_suppl_005.xls-Supplementary_Table_S3-Supplementary_Table_S3_Results_of_multivariate_regression_analysis; j_med-2026-1465_suppl_005.xls-Supplementary_Table_S4-Supplementary_Table_S4_Drug_susceptibility_prediction_results_of_characteristic_genes_in_the_CellMiner_database
Genes (6): EPO, GLDN, LCAT, MAGEA6, SGPP2, FAM171A1
